Source: Rummagene, which extracts columns of genes from supplementary tables. Genes are given as human symbols even where the study used another organism, and not in the table's order.

Genes (5): F5 F3 F7 F2 ATP5PF
Column: molecules-26-02704.nxml--Formulation_Code_for_Hydrogel
Caption: constant. The results of the corresponding gel fraction of hydrogel (%) are shown in **Table 2**  Gel fraction of PC/polyacrylamide hydrogel based on different amounts of initiator and cross linker with constant ratio of AM/PCF1F2F3F4F5F6F7

Paper: PMC8124457
